Paper: PMC8790861
Source: Rummagene, which extracts columns of genes from supplementary tables. Genes are given as human symbols even where the study used another organism, and not in the table's order.

Column: 13046_2021_2206_MOESM5_ESM.xlsx-A549_Control_vs_hEML-CM_DEG-Unnamed_5
Caption: analysis showed that 1631 and 866 genes were differentially expressed (p < 0.001; Table **S1**)  Additional file 5 : Table S1. List of DEG between control and conditioned cells
Genes (1610): A1CF, A4GALT, ABCA9, ABCC2, ABCC4, ABCE1, ABCG2, ABHD17C, ABI3BP, ABL1, ABTB2, ABTB3, ACKR4, ACTL6A, ADA, ADA2, ADAM12, ADAM22, ADAM23, ADAMTS1, ADAMTS12, ADAMTS9, ADD3, ADGRA3, ADGRG6, ADGRL4, AEBP1, AFAP1, AFG2A, AGAP9, AGBL2, AGFG1, AGFG2, AGK, AGMAT, AGPAT3, AGPAT5, AHCTF1, AHSA1, AIFM1, AK4, AKAP12, AKAP8L, AKR1B10, AKR1B15, AKR1C1, AKR1C2, AKR1C3, AKR1E2, ALDH1A1, ALDH1A3, ALDH1L2, ALDH2, ALDH3A2, ALG13, ALG6, ALG8, ALMS1, ALS2, ALX1, ALYREF, AMD1, AMOTL1, ANAPC1, ANGPTL2, ANKH, ANKRD18A, ANKRD18B, ANKRD20A1, ANKRD29, ANKRD36, ANKRD36B, ANKRD36C, ANLN, ANOS1, ANXA2R, AOPEP, AP1S3, APIP, APOBEC3B, APOC1, APOH, APOL1, APOL3, APOO, AQP11, ARHGAP11B, ARHGAP18, ARHGAP20, ARHGAP24, ARHGDIB, ARHGEF2, ARHGEF26, ARHGEF5, ARID2, ARL17B, ARL6IP1, ARPIN, ARRB1, ARRDC4, ARSJ, ASF1B, ASPM, ASPN, ASS1, ATAD2, ATAD5, ATIC, ATL2, ATP10D, ATP13A3, ATP2B4, ATP5F1A, ATP5F1C, ATP5MC1, ATP6AP2, ATP6V1E2, ATR, AURKA, AURKB, AVPI1, AZIN1, B4GALT4, BAAT, BACE2, BAG2, BAIAP2L1, BANF1, BCCIP, BCL2A1, BCL6, BDKRB1, BGN, BICC1, BIRC3, BIRC5, BLM, BMPR1B, BNC1, BOC, BORA, BRCA1, BRCA2, BRIP1, BST2, BTN3A2, BUB1, BUB1B, BZW1, C18orf54, C1GALT1, C1QBP, C1QTNF1, C1RL, C1orf116, C1orf21, C1orf54, C3orf18, C4orf46, CACNA1D, CACNA2D1, CACNB4, CACYBP, CALHM2, CALM2, CAPG, CARD16, CASD1, CASP1, CASP4, CAVIN2, CBX3, CCDC102B, CCDC138, CCDC150, CCDC167, CCDC198, CCDC34, CCDC68, CCDC88A, CCNA2, CCNB1, CCNB2, CCND2, CCNE1, CCNE2, CCNYL1, CCP110, CCT2, CCT4, CCT5, CCT7, CCT8, CD24, CD4, CD81, CD83, CD93, CD99, CD99L2, CDC20, CDC25A, CDC25C, CDC42EP3, CDC45, CDC6, CDC7, CDCA2, CDCA3, CDCA5, CDCA7, CDCA8, CDH11, CDH13, CDH19, CDK1, CDK12, CDK2, CDK6, CDK7, CDK9, CDKN3, CENATAC, CENPA, CENPE, CENPF, CENPH, CENPI, CENPK, CENPL, CENPM, CENPN, CENPO, CENPQ, CENPU, CENPV, CENPW, CEP128, CEP135, CEP15, CEP152, CEP43, CEP44, CEP55, CEP78, CEP83, CEP85, CES1, CES3, CFAP206, CFAP418, CHAC1, CHAF1B, CHCHD7, CHD7, CHEK1, CHKB, CHML, CHORDC1, CHPT1, CHRNA5, CHRNE, CHST15, CIAPIN1, CIB2, CIP2A, CIT, CITED2, CKAP2, CKAP2L, CKAP4, CKS1B, CKS2, CLASP2, CLCA2, CLDN1, CLDN11, CLEC14A, CLEC2B, CLMP, CLN6, CLSPN, CMC1, CMKLR2, CMTM7, CNKSR2, CNOT12, CNTN1, CNTN3, CNTNAP1, COIL, COL14A1, COL1A2, COL6A3, COLEC12, COPZ2, COQ2, COX17, COX20, COX7A1, COX7B, COX8A, CPA4, CPAP, CPM, CPSF3, CPSF6, CRABP2, CRACR2A, CREB5, CRYZ, CSAG1, CSE1L, CSGALNACT1, CSNK1E, CST3, CSTA, CSTF2, CT45A1, CT45A10, CT45A2, CT45A3, CT45A5, CT45A6, CT45A7, CT45A8, CT45A9, CTAG1B, CTBS, CTH, CTPS1, CTSD, CTSF, CTSK, CTSL, CTSZ, CTTNBP2, CXADR, CYB561A3, CYB5R3, CYCS, CYP1B1, CYP24A1, CYP4F11, CYREN, DAB2IP, DARS2, DAW1, DBF4, DBF4B, DCAF5, DCDC1, DCDC2, DCN, DCUN1D3, DDC, DDIAS, DDIT4, DDR2, DDX11, DDX21, DDX23, DDX5, DDX55, DEPDC1, DEPDC1B, DEPDC4, DEPDC7, DHCR24, DHFR, DHX15, DHX9, DIAPH3, DIS3L2, DKK3, DLD, DLG3, DLG4, DLGAP5, DMKN, DNA2, DNAJB9, DNAJC15, DNAJC16, DNAJC2, DNAJC22, DNAJC9, DNMT1, DNMT3A, DNMT3B, DOCK8, DPM3, DPY19L1, DPY19L2, DSE, DSG2, DSN1, DTL, DTX3L, DTYMK, DUSP16, DUSP4, DUSP6, DYNC1LI1, DYSF, DZIP3, E2F1, E2F5, E2F8, EAF2, EBAG9, EBNA1BP2, ECM1, ECSCR, ECT2, EDIL3, EED, EEF1D, EFCAB13, EFEMP1, EFHB, EGR2, EGR3, EHD2, EIF1AX, EIF2A, EIF2S1, EIF3J, ELOVL2, ELOVL6, EMG1, EMP1, ENOPH1, EPAS1, EPB41L1, EPB41L3, EPB41L5, EPDR1, EPHA5, EPHA7, EPS8L2, ERAP2, ERCC6, ERI1, ERMAP, ERMP1, ERN1, ERRFI1, ESCO2, ESM1, ESYT1, EVI5, EXO1, EXOSC3, EXOSC8, EXPH5, EXT1, EYA4, EZH2, FABP5, FAF1, FAHD2A, FAM111B, FAM124B, FAM135A, FAM161A, FAM234A, FAM43A, FAM81A, FAM9C, FANCA, FANCB, FANCD2, FANCI, FAP, FASTKD1, FAXC, FAXDC2, FBLN5, FBN1, FBXO43, FBXO5, FEN1, FERMT1, FEZ1, FGA, FGF7, FGFR1, FH, FHL3, FIBIN, FIGNL1, FILIP1L, FIRRM, FKBP2, FKBP8, FLI1, FLT1, FLVCR1, FOSL1, FOSL2, FOXL2, FOXM1, FOXO3, FOXP4, FRMD4B, FRMPD4, FRY, FSAF1, FUBP1, FXYD5, FYN, FZD3, G2E3, GABBR2, GABRA5, GABRB3, GAGE1, GAGE10, GAGE12C, GAGE12D, GAGE12F, GAGE12G, GAGE12H, GAGE12I, GAGE2B, GAGE2D, GAGE4, GALNT14, GALNT5, GAS2, GAS2L3, GASK1B, GATB, GBP1, GCA, GCFC2, GCNT1, GCNT2, GCSH, GDAP1, GDF15, GEMIN5, GEN1, GFPT2, GGH, GGT1, GHR, GINS1, GINS2, GINS3, GINS4, GJA1, GJC1, GLA, GLB1L2, GLDC, GLI3, GLO1, GLRX3, GLT8D2, GMNN, GNAI2, GNAL, GNG2, GNG4, GNL3, GOLM1, GPAT3, GPC1, GPC4, GPD2, GPR108, GPR19, GPR37, GPR63, GPRIN3, GPX1, GPX2, GRAMD2B, GRK3, GRN, GRPR, GSN, GSR, GSTCD, GSTT2, GTF2E2, GTF2H2, GTF3C3, GTPBP10, GTSE1, GTSF1, GXYLT1, H1-2, H1-3, H1-4, H1-5, H2AC11, H2AC12, H2AC13, H2AC14, H2AC15, H2AC16, H2AC17, H2AC18, H2AC19, H2AC21, H2AC4, H2AZ1, H2BC11, H2BC12, H2BC13, H2BC14, H2BC5, H2BC9, H3C1, H3C13, H3C15, H3C2, H3C7, H3C8, H4C12, H4C14, H4C15, H4C2, H4C3, H4C4, H6PD, HACD4, HAS2, HAT1, HAUS6, HAVCR1, HBP1, HCLS1, HDAC8, HEATR1, HELB, HELLS, HEPH, HES1, HGD, HHIP, HIGD2A, HIVEP2, HJURP, HLA-E, HLTF, HMGA2, HMGB1, HMGB2, HMMR, HMSD, HNF1B, HNF4A, HNMT, HNRNPA2B1, HNRNPD, HNRNPH1, HNRNPR, HOMER1, HOMER2, HORMAD1, HOXB2, HOXC8, HPGD, HPRT1, HSP90AA1, HSPA2, HSPA4L, HSPD1, HSPE1, HSPG2, HSPH1, HTATIP2, HTR2B, HTRA1, HYLS1, ID1, ID2, IFI16, IFI44, IFI44L, IFIT1, IFITM1, IFITM3, IFT81, IGF2BP1, IGF2BP3, IGFBP6, IGSF10, IL18, IL1B, IL20RB, IL6, IL6R, IL7R, IMP4, IMPA1, INA, INPP5D, INSL4, INTS8, IRAK3, IRF1, ISLR, ISOC1, ITGA5, ITGA6, ITGA8, ITGB3BP, ITGB4, ITGB6, ITGB8, ITIH5, ITPKB, ITPRIPL1, JAG1, JCHAIN, JMY, JUP, KCNJ2, KCNK1, KCNQ5, KCTD21, KDR, KIF11, KIF14, KIF15, KIF18A, KIF20A, KIF20B, KIF21A, KIF22, KIF23, KIF2C, KIF4A, KIF5C, KIFC1, KITLG, KLHL15, KLHL23, KNL1, KNSTRN, KNTC1, KPNA1, KPNA2, KRT14, KRT17, KRT18, KRT19, KRT8, KRT81, KYNU, LACC1, LACTB2, LAMA4, LAMB1, LAMP3, LAPTM4B, LARP4, LBR, LDB2, LDLR, LGALS3, LGALS3BP, LGALS9, LGSN, LHX8, LIMK1, LIN7A, LIN9, LMNB1, LMTK2, LOC102724197, LOC389831, LONRF3, LOX, LOXL4, LPAR1, LPCAT2, LPXN, LRIG1, LRIG3, LRMDA, LRP1, LRP10, LRRC17, LRRC37A, LRRC40, LRRC41, LRRC58, LRRC69, LRRC8B, LRRCC1, LSM3, LSM8, LTBR, LTV1, LUM, LY96, LYNX1, LYPLA1, MAD2L1, MAFK, MAGEA4, MAGED1, MAGED2, MAGEH1, MAL2, MAML2, MAN1A1, MAN2B2, MANSC1, MAOA, MAP3K12, MAP7D3, MAPK7, MAPRE1, MAPRE2, MARVELD1, MASP1, MAST4, MASTL, MB21D2, MBOAT1, MBOAT7, MCM10, MCM3, MCM4, MCM5, MCM6, MCM7, MCM8, MCM9, MCUR1, MDC1, MDN1, MED12L, MEGF9, MEIOC, MEIS3, MELK, MEMO1, MERTK, METTL23, METTL3, MFAP2, MFAP5, MFNG, MGAT5, MGP, MGST2, MIA3, MID1IP1, MID2, MIS18A, MIS18BP1, MIX23, MKI67, MMP14, MMP2, MMRN1, MMS22L, MNAT1, MND1, MNS1, MOB3C, MOXD1, MPC2, MPDU1, MPHOSPH6, MPHOSPH9, MRE11, MRPL15, MRPL18, MRPL3, MRPS23, MRPS27, MRPS28, MRPS5, MRPS7, MRS2, MRTO4, MSH2, MSH5, MSH6, MT1E, MT1F, MT1H, MTBP, MTCH2, MTCL3, MTERF1, MTERF3, MTFR1, MTFR2, MTHFD1, MTIF2, MTMR1, MTSS2, MVP, MXI1, MXRA5, MXRA8, MYBL1, MYBL2, MYO1D, NALF1, NAP1L1, NAPA, NARS1, NASP, NBN, NCAM1, NCAPD2, NCAPG, NCAPG2, NCAPH, NDC80, NDUFAF5, NDUFAF7, NEB, NEFL, NEIL3, NEK2, NEMP1, NEMP2, NETO2, NFE2L1, NFIX, NFU1, NHERF1, NHERF2, NID2, NIPAL2, NKRF, NLGN1, NLGN4Y, NLN, NLRC4, NLRP2, NMRK1, NNMT, NNT, NOC3L, NOL10, NOL11, NOL4L, NOP16, NOP56, NOP58, NOX4, NPM1, NPR2, NPTX1, NPY4R, NR4A3, NRP1, NRP2, NSMCE4A, NSUN2, NTS, NTSR1, NUCB1, NUCLEOLIN, NUDCD1, NUDT13, NUDT5, NUF2, NUMA1, NUP107, NUP155, NUP205, NUP210, NUP35, NUP37, NUP85, NUP93, NUSAP1, NVL, NXF2B, NXT2, OCLN, OCRL, OIP5, OLFM2, OLFML2A, ONECUT1, OPA1, OPN3, OR51E1, ORAI3, ORC1, ORC2, ORC6, OSGEPL1, OSGIN2, OTUD6B, OXCT1, P3H1, P3H2, PAICS, PAIP2, PAQR5, PARD3B, PARP1, PARP9, PARPBP, PARVA, PASD1, PAXIP1, PBK, PCDH10, PCDHA9, PCDHGC3, PCK2, PCLAF, PCM1, PCNA, PCNT, PCSK5, PDCD5, PDCL3, PDE11A, PDE3B, PDE4DIP, PDE5A, PDLIM1, PDS5B, PDZD11, PGAP4, PGK1, PGPEP1, PHB1, PHF2, PHKA1, PHLPP1, PHYHIPL, PIGA, PIGF, PIGU, PIK3CB, PITPNC1, PKIB, PKP2, PKP4, PLAAT4, PLAC8, PLCB1, PLCD3, PLEKHA2, PLEKHA6, PLEKHG4, PLEKHH2, PLGLB1, PLIN2, PLK1, PLK4, PLLP, PLOD1, PLPP4, PLPPR2, PLSCR3, PLSCR4, PLTP, PLXDC2, PLXNA2, PLXNA3, PLXND1, PM20D2, PNN, PNO1, PNP, PNPLA4, POC5, POGLUT3, POGZ, POLA1, POLD3, POLE2, POLG2, POLQ, POMP, POP1, POP4, POPDC3, PORCN, POTEE, POTEI, POU2F1, PPARG, PPARGC1A, PPID, PPIH, PPL, PPP2R3C, PPP2R5C, PPP4R3A, PRAG1, PRAME, PRC1, PRDX1, PRDX2, PRDX3, PRELID1, PRICKLE1, PRIM1, PRIM2, PRKDC, PRKG1, PRMT2IP, PRNP, PRP4K, PRPF39, PRPS1, PRR11, PRSS3, PRTG, PSENEN, PSMB3, PSMB8, PSMC1, PSMC3IP, PSMC6, PSMD1, PSMD11, PSMD14, PSME3IP1, PTBP2, PTCD3, PTCHD4, PTER, PTGES3, PTGFR, PTGFRN, PTGS1, PTK2B, PTPN2, PTPRB, PTPRD, PTPRM, PTPRS, PTPRU, PTTG1, PTX3, PUS7, PXDC1, PXDN, PXMP4, PYCARD, QSOX1, RAB11FIP5, RAB13, RAB26, RAB37, RAB38, RAB3D, RAB3IP, RACGAP1, RAD18, RAD21, RAD51, RAD51AP1, RAD51C, RAD54B, RAD54L, RADX, RAN, RANBP1, RAP1GAP, RBBP8, RBIS, RBL1, RBM28, RBMX, RCAN2, RDX, RECQL, RERG, RFC2, RFC3, RFC4, RFC5, RFTN2, RFWD3, RGS2, RGS20, RGS5, RGS7BP, RHNO1, RHOD, RHOT1, RHOXF2, RHOXF2B, RIF1, RIMS2, RIN2, RIPK2, RNASEH2A, RND3, RNF128, RNF182, RNF187, RNF19A, RNF41, RNFT1, ROPN1L, RPA3, RPAP3, RPGR, RPH3AL, RPL22L1, RPL5, RPP40, RPS26, RPS6KA2, RRM1, RRM2, RSPH14, RSPO3, RTKN2, RTN2, RTN4RL2, RUMY1, RUMY2, RUMY3, RUMY4, RUVBL1, RXRA, S100A16, SACK1D, SACK1H, SAMD15, SASH1, SASS6, SAT1, SCAF11, SCAMP4, SCARA3, SCG5, SCLT1, SCML2, SCN7A, SCUBE3, SDC2, SDSL, SEH1L, SELENOI, SELENON, SELENOP, SERINC5, SERPINA1, SERPINB5, SERPINB8, SERPINE2, SERPINH1, SESN2, SESN3, SETBP1, SFMBT1, SFMBT2, SFPQ, SFRP4, SFXN1, SGIP1, SGO1, SGO2, SH3BGRL3, SH3PXD2A, SHC1, SHCBP1, SHISA3, SHISA4, SHLD2, SHROOM3, SHROOM4, SHTN1, SIDT1, SIX1, SKA1, SKA3, SKIC8, SLC12A8, SLC16A10, SLC16A3, SLC16A5, SLC16A7, SLC16A9, SLC17A3, SLC19A3, SLC1A1, SLC1A5, SLC22A15, SLC22A3, SLC25A13, SLC25A19, SLC25A32, SLC25A40, SLC27A2, SLC29A1, SLC35D1, SLC35E2B, SLC3A1, SLC44A1, SLC4A11, SLC4A7, SLC6A9, SLC7A7, SLC7A8, SLC9A1, SLCO1B3, SLCO3A1, SLF1, SLFN5, SLITRK6, SLN, SMC1A, SMC2, SMC4, SMC6, SMCHD1, SMG1, SMIM8, SNRK, SNRPA1, SNRPB2, SNRPD1, SNRPE, SNRPF, SNRPG, SNX10, SNX33, SNX5, SORBS2, SOX4, SP100, SPA17, SPAG5, SPARC, SPC25, SPDL1, SPIN4, SPNS2, SPSB1, SPX, SREBF2, SRFBP1, SRGN, SRPK1, SRSF1, SRSF12, SRSF2, SRSF3, SRSF7, SSBP1, SSBP2, SSPN, ST3GAL1, ST3GAL5, ST6GAL2, STAG2, STAG3, STAMBP, STARD13, STAT2, STAT6, STC2, STIL, STIP1, STRA6, STXBP1, STXBP4, SUB1, SUCLG1, SUGT1, SULF1, SULF2, SUV39H2, SUZ12, SYCP2L, SYNPO, SYT11, SYT15, SYTL5, TACC3, TACSTD2, TAF15, TAF1A, TAF1B, TAF4B, TAPBP, TAPBPL, TAS2R13, TAS2R14, TAS2R30, TAS2R31, TASP1, TATDN1, TBC1D13, TBC1D17, TBC1D2, TBC1D31, TBCEL, TBPL1, TCEAL8, TCERG1, TCF4, TCP11L2, TDG, TDRD12, TDRD9, TEF, TENM3, TENT5A, TERF1, TEX15, TFEC, TFRC, TGFBR2, TGFBR3, THADA, THBS1, THBS2, THOC1, THRAP3, THSD4, THY1, TIAL1, TIMELESS, TIMM21, TIMM50, TIMP1, TIMP3, TINAGL1, TIPIN, TK1, TLE4, TM4SF1, TM4SF18, TM4SF20, TM4SF4, TM6SF1, TM7SF2, TMA16, TMC5, TMEM129, TMEM14B, TMEM154, TMEM161B, TMEM167A, TMEM177, TMEM184B, TMEM200A, TMEM255B, TMEM268, TMEM33, TMEM45A, TMEM97, TMEM98, TMPO, TMT1B, TNC, TNFAIP6, TNFRSF11B, TNFSF10, TNFSF12, TNFSF12-TNFSF13, TNFSF15, TNIK, TNS4, TOM1, TOM1L1, TOMM40, TOP1MT, TOP2A, TOPBP1, TOX2, TP53, TP53I11, TP53TG3B, TP53TG3D, TPBG, TPCN1, TPD52, TPRKB, TPTE, TPX2, TRAIP, TRAK1, TRIB2, TRIB3, TRIM22, TRIM32, TRIM6-TRIM34, TRIM8, TRIM9, TRIP13, TRMU, TRPA1, TSC22D3, TSEN2, TSNAX, TSPYL2, TTC1, TTF2, TTK, TTLL1, TTPA, TUBB2B, TUBB4A, TUBD1, TXNIP, TYMS, TYW3, UBA7, UBE2C, UBE2L6, UBE2S, UBE2T, UBE2V2, UCK2, UCP2, UGT1A1, UHRF1, UNC5B, UPK1B, URB2, USH1C, USP1, USP13, USP3, USP34, UTP11, UTP14A, UTP15, UTP18, UTP20, VAMP2, VAMP5, VAPA, VASH2, VAT1L, VBP1, VCAM1, VCAN, VDAC1, VDAC3, VEPH1, VMA21, VRK1, VRK2, WARS1, WASHC5, WBP11, WBP2, WDR12, WDR17, WDR6, WDR76, WDR89, WDTC1, WIPI1, WNK3, WWC1, WWP1, XAGE1B, XG, XPC, XPO1, XPO4, XRCC2, XRCC3, XRCC4, XRCC5, YEATS4, YPEL3, YWHAG, ZBTB45, ZC3H7B, ZC3H8, ZCCHC24, ZDHHC1, ZER1, ZGRF1, ZIC5, ZMIZ1, ZNF107, ZNF138, ZNF160, ZNF175, ZNF185, ZNF22, ZNF280C, ZNF304, ZNF432, ZNF483, ZNF503, ZNF521, ZNF528, ZNF580, ZNF611, ZNF638, ZNF670, ZNF703, ZNF732, ZWILCH, ZWINT, ZYG11A

Column: 13046_2021_2206_MOESM5_ESM.xlsx-H1299_Control_vs_hEML-CM_DEG-Unnamed_5
Caption: analysis showed that 1631 and 866 genes were differentially expressed (p < 0.001; Table **S1**)  Additional file 5 : Table S1. List of DEG between control and conditioned cells
Genes (855): AARS1, ABCA6, ABCA8, ABI3BP, ACKR4, ACOT13, ADAM12, ADAM19, ADAMTS1, ADAMTS5, ADAMTS6, ADAMTS9, ADARB1, ADD2, ADGRE5, ADH1B, ADM, ADORA2B, AEBP1, AGTPBP1, AKR1B10, AKR1B15, AKR1C1, AKR1C2, AKR1C3, ALDH1A1, ALDH3B1, ALX1, AMN1, ANGPTL2, ANK1, ANK2, ANKEF1, ANKRD18A, ANKRD6, ANLN, ANOS1, APOE, AR, ARHGAP1, ARHGAP11B, ARHGAP20, ARHGAP24, ARHGAP29, ARHGDIB, ARHGEF26, ARHGEF6, ARMC1, ARMCX2, ARRB2, ARRDC4, ASNS, ASPM, ASPN, ATAD2, ATAD5, ATP1B1, ATP6V1E2, ATXN3L, AURKA, AURKB, AVIL, B4GALT6, BAIAP2L1, BARD1, BEND4, BGN, BHLHE40, BIRC3, BLM, BMAL2, BMP2, BMPR1B, BNC1, BNC2, BORA, BRCA1, BRCA2, BRIP1, BUB1, BUB1B, C18orf54, C1QBP, C1orf54, C5, C5orf34, CACNA1A, CALB2, CALCRL, CALD1, CAMK2N1, CAPN3, CARD6, CARMIL1, CASP1, CBLB, CCDC112, CCDC169, CCDC68, CCDC77, CCDC80, CCNA2, CCNB1, CCNB1IP1, CCNB2, CCNE2, CD109, CD68, CDC20, CDC25B, CDC25C, CDC45, CDC6, CDC7, CDCA2, CDCA5, CDCA8, CDCP1, CDH11, CDH13, CDH17, CDK1, CDK14, CDKL2, CDKN1A, CDKN3, CENPE, CENPF, CENPI, CENPM, CENPN, CENPQ, CENPU, CENPV, CEP128, CEP152, CEP55, CFB, CFI, CGAS, CHAC1, CHAC2, CHAF1B, CHCHD10, CHPT1, CHRFAM7A, CHRNA5, CIP2A, CIT, CKAP2L, CKS1B, CLCA2, CLDN1, CLDN11, CLEC11A, CLEC14A, CLGN, CLMP, CLSPN, CLU, CNKSR2, CNTN1, COCH, COL14A1, COL15A1, COL17A1, COL1A1, COL1A2, COL3A1, COL5A1, COL6A3, COL8A1, COLEC12, COQ2, COX7A1, COXFA4L3, CPAP, CPM, CPNE2, CRABP2, CREG1, CRYAB, CSF2RA, CST3, CSTA, CT45A3, CT45A5, CTAG1B, CTCFL, CTF1, CXCL12, CXCL14, DBF4, DCHS1, DCN, DDIAS, DDIT4, DDR2, DENND5B, DEPDC1, DEPDC1B, DGKD, DIAPH3, DIPK1B, DKK3, DLGAP5, DLX5, DMD, DNA2, DNAJC9, DOCK10, DOCK2, DPYD, DPYSL2, DRG2, DSG2, DTL, DUS4L, DUSP5, DYNAP, DYSF, E2F5, ECT2, EDIL3, EEF1A2, EFEMP1, EGR2, ELF1, ELOVL2, ELOVL7, EMP1, ENG, ENTPD6, EPB41L3, EPB41L4A, EPHA4, EPHX4, ESAM, ESCO2, EXO1, EYA4, EZH2, FAM111B, FAM161A, FAM169A, FAM43A, FANCA, FANCD2, FANCI, FAP, FAXC, FAXDC2, FBL, FBN1, FBXO27, FBXO32, FBXO43, FBXO5, FBXW10, FBXW7, FEN1, FGF7, FHL2, FIBIN, FILIP1L, FKBP11, FLI1, FN1, FNDC3B, FOXM1, FOXP1, FOXP2, FRMD6, FRMPD4, FRY, FST, FZD4, GAB1, GABRB3, GAGE1, GAGE10, GAGE12C, GAGE12D, GAGE12F, GAGE12G, GAGE12H, GAGE12I, GAGE2B, GAGE2D, GAGE4, GALNT14, GAS2, GAS2L3, GBP1, GCNT2, GDPD1, GEN1, GGH, GINS1, GINS2, GKAP1, GLB1, GLT8D2, GMNN, GOLGA8J, GOLGA8K, GOT1, GPM6A, GPR158, GPR19, GPR85, GPSM2, GPX1, GPX3, GRAMD1B, GRIA3, GRIA4, GRIN2D, GRK3, GRPR, GSTM5, GTSE1, GUF1, H1-2, H1-3, H1-4, H1-5, H2AB2, H2AC11, H2AC12, H2AC13, H2AC14, H2AC21, H2AC4, H2BC11, H2BC5, H3C10, H3C15, H3C7, H3C8, H4C3, H4C4, HASPIN, HAUS6, HDX, HEG1, HELLS, HGSNAT, HHIP, HJURP, HLTF, HMGB2, HMMR, HMSD, HOMER2, HORMAD1, HOXC10, HPCAL1, HSD17B11, HSPD1, HTR1D, HTRA1, ICA1, ID1, ID2, ID3, IER3, IFI16, IFI44, IFITM3, IFRD1, IGF2BP1, IGF2BP3, IGFBP3, IGFBP7, IGSF3, IL18BP, IL31RA, IL33, IL6, INA, INHBA, INTS6L, IRAK2, ITGA11, ITGB3BP, ITGBL1, ITM2C, JCAD, JCHAIN, KCNH7, KCNJ8, KCNQ5, KDR, KGD4, KIAA0040, KIF11, KIF14, KIF15, KIF18A, KIF20A, KIF20B, KIF21A, KIF22, KIF23, KIF2C, KIF4A, KIFC1, KIRREL3, KLF10, KLHL23, KNL1, KNTC1, KRT14, KRT5, LDAH, LDB2, LDOC1, LIAS, LIF, LIN9, LMNB1, LONRF3, LOX, LPAR3, LPAR6, LPCAT2, LRIG1, LRIG3, LRP8, LRRC17, LRRC32, LRRIQ1, LUM, LURAP1L, LXN, LY96, LYN, LYPD6B, MAD2L1, MAL2, MAP1A, MARCHF4, MARVELD1, MASP1, MAST1, MASTL, MAT2A, MBOAT1, MCM10, MCM2, MCM3, MCM5, MCM6, MCM7, MCM8, MCTP1, MEF2C, MEIOC, MEIS1, MELK, METTL18, MFAP4, MFAP5, MGARP, MGP, MGST1, MGST2, MIPOL1, MISO1, MKI67, MMP14, MMP16, MMP19, MMP2, MMP7, MMS22L, MND1, MNS1, MPP4, MREG, MSH2, MSH5, MT1E, MT1H, MTCL3, MTHFD2, MTIF2, MUC15, MX1, MXRA5, MYBL1, MYBL2, MYCT1, MYEF2, MYL9, MYO1D, NALCN, NAV1, NCAPD2, NCAPG, NCAPG2, NCAPH, NDC1, NDC80, NEGR1, NEIL3, NEK2, NFIL3, NFIX, NGEF, NID1, NLRP2, NNMT, NOP58, NOX4, NPAS2, NPFFR2, NPTX1, NR2F2, NR5A2, NRP1, NRP2, NRSN2, NRXN3, NSD2, NTM, NUAK2, NUF2, NUP155, NUP210, NUP88, NUSAP1, OCLN, OLR1, OSGIN2, OSR2, OXCT1, PAG1, PALMD, PAM, PAMR1, PAQR5, PARPBP, PARVA, PASD1, PBK, PCDH1, PCDH10, PCDHB6, PCDHGC3, PCLAF, PCOLCE, PCSK5, PDCD1LG2, PDE4B, PDE4D, PDE8A, PDGFRA, PDGFRB, PDK3, PEDS1, PEX12, PFAS, PHKA1, PIK3CB, PIK3CG, PIMREG, PLAAT4, PLBD1, PLCB4, PLCE1, PLCXD1, PLEKHG1, PLEKHH1, PLK1, PLK4, PLS1, PLXDC2, PLXND1, PM20D2, POC5, POLA1, POLE, POLE2, POLH, POLQ, POPDC3, POSTN, POTEE, POTEF, POTEI, PPARG, PPME1, PPP1R14A, PPP1R9A, PRAME, PRC1, PRDX2, PRICKLE1, PRIM1, PRIM2, PRKAA2, PRKCZ, PRMT2, PROS1, PRR11, PRRT1, PRSS12, PRTFDC1, PRXL2A, PSAT1, PSMC3IP, PTER, PTGES2, PTGIS, PTK7, PTPRD, PTPRG, PTPRM, PTTG1, QSOX1, RAB27B, RAB3IP, RACGAP1, RAD21, RAD51AP1, RAD51C, RAD54B, RASEF, RASSF2, RBL1, RBMS3, RBPMS, RCBTB2, RFC3, RFC5, RGCC, RGS17, RHNO1, RHOF, RHOJ, RHOXF2, RHOXF2B, RMI1, RNASEH2A, RNF125, RNF212, RNFT2, ROR2, RPL22L1, RRAGD, RRM2, RTKN2, RUMY1, RUMY2, RUMY3, RUMY4, RUNX1, RUNX1T1, S100A6, S1PR1, SACK1D, SAMD5, SASS6, SAT2, SCRG1, SDC2, SEC14L4, SEC24D, SEL1L3, SEMA3E, SEMA5A, SERINC2, SERPINB1, SERPINF1, SERPING1, SESN1, SESN3, SETD9, SFMBT2, SGIP1, SGO1, SGO2, SH2D4A, SH3PXD2A, SHCBP1, SHOX2, SHTN1, SIPA1L3, SIRPA, SKA1, SKA3, SLC10A4, SLC13A3, SLC14A1, SLC16A6, SLC25A13, SLC27A2, SLC27A3, SLC27A6, SLC2A10, SLC35D2, SLC35F1, SLC7A8, SLC9A9, SLCO4C1, SLFN12, SMAD3, SMC2, SMC4, SNAI2, SNAPC1, SORBS2, SORL1, SPAG1, SPAG5, SPARC, SPATC1L, SPC25, SPDL1, SPIN4, SPOCK1, SPP1, SPRY4, SRBD1, SRGN, SRPX, SRPX2, SSBP2, SSPN, ST8SIA1, STAMBPL1, STC1, STEAP1, STEAP1B, STEAP2, STEAP3, STIL, SULF1, SULF2, SULT1E1, SUSD6, SUV39H1, SYCP2, SYCP2L, SYT1, SYT11, TACC3, TACSTD2, TAF1A, TAF1B, TAGLN, TBCE, TBL1X, TCEA2, TCF19, TCF4, TDRD12, TEC, THBS1, THBS2, THG1L, THSD1, THSD4, TIMELESS, TIMP1, TIMP3, TINAGL1, TK1, TLR4, TLR6, TMC5, TMEM154, TMEM156, TMEM200A, TMEM217, TMEM255B, TMEM258, TMEM45A, TMEM47, TMEM50B, TMEM91, TMOD2, TMPO, TMT1A, TNC, TNFAIP6, TNFRSF10D, TNFRSF11B, TNFRSF21, TNFRSF9, TNFSF10, TNFSF18, TOM1L1, TOP2A, TP53, TPD52, TPD52L1, TPM1, TPX2, TRABD2A, TRAF3, TRANK1, TRIB2, TRIB3, TRIM22, TRIP13, TSPAN15, TSPAN9, TSPYL5, TTK, TTLL4, TXNIP, TYMS, UBE2S, UBE2T, UBLCP1, UCP2, UHRF1, UNC5B, USP44, VAMP5, VASH1, VASN, VAT1L, VCAM1, VIPR1, WASF3, WDR17, WDR35, WDR76, WDR83OS, WLS, WNT5A, WWC1, WWC3, XAGE1B, XG, XRCC2, XRCC3, ZBTB10, ZFAND1, ZFP36L2, ZIC5, ZMAT3, ZNF280A, ZNF280B, ZNF507, ZNF521, ZNF567, ZNF594, ZNF730, ZNF846, ZYG11A
